Source: Rummagene, which extracts columns of genes from supplementary tables. Genes are given as human symbols even where the study used another organism, and not in the table's order.

Genes (39): NME1, IMPG2, NPVF, TIMP1, YWHAZ, SAG, RBP3, CALML5, AKR1B1, RBP1, CHI3L1, SH3BGRL, GALNT1, PKM, CD63, PPIA, FSCN1, B4GALT1, FBN1, ACTR3, PGM1, ENO3, PFN1, TMSB10, ARPC4, PDE6A, ARPC5, HSPG2, ARHGDIB, VIM, ARPC2, RNH1, DPYSL2, ACTB, YWHAE, GNB1, PGK1, TRH, ALDOC
Column: 12014_2024_9515_MOESM1_ESM.pdf-0-Gene_Name

Genes (45): DCC, LGALS3, RDX, SEMA7A, SFRP1, YWHAB, ROBO4, WARS1, ESD, CDH7, BCHE, PCSK1N, PTPRS, TMSB4X, CRISP3, CDH5, F13A1, PRAP1, LINGO1, VSIG4, PPL, CHI3L2, NRCAM, BKGD, RTBDN, PGD, TPI1, FN1, HAPLN3, CAPZB, GALC, CORO1A, GALM, ACTN4, XYLT1, MAN1C1, CPVL, IMPG1, OAF, L1CAM, GALNT10, LDHA, LAP3, ENO2, DES
Column: 12014_2024_9515_MOESM1_ESM.pdf-5-TYMP

Genes (43): SERPINE3, CREG1, SORCS1, SEMA3A, AFM, SIRPB1, HNRNPA3, B3GAT1, VASN, CDH6, AOC3, SELENBP1, CALM1, APLP1, GSTP1, CBLN4, AKR1A1, SCG5, WFDC2, BPNT2, EGFR, AMBP, PLXDC1, HNRNPA2B1, CRABP1, DBI, TGFBI, ALDOA, NCAM1, STC1, COTL1, ENO1, TMEM25, POSTN, LGALS1, APOM, SERPINB9, S100A2, CD55, TPM4, ERP44, SIRPA, THSD7A
Column: 12014_2024_9515_MOESM1_ESM.pdf-6-EFEMP1

Genes (42): LASP1, C8G, MEGF11, AGA, PTPRZ1, CST3, AMIGO2, VSTM2B, CPXM2, CD248, GRN, LTBP1, GFAP, LRTM1, C1QL1, CFL1, VCAN, CRYBB3, CBR1, TFRC, H2AC17, SERPINC1, GAA, ASGR2, C1QC, WFDC1, SIGLEC14, NGFR, CA11, KREMEN1, SFRP4, TKT, GAS1, PLEC, CD109, CHID1, SEZ6L, PRCP, CSTB, PGM2, DDR1, EFNA1
Column: 12014_2024_9515_MOESM1_ESM.pdf-7-GMFG

Genes (39): CHRDL1, TGM1, DNER, LACRT, PLXNB2, FGB, FCN3, FCN2, RTBDN, FBN1, WIF1, SERPINB3, BGN, APOB, VSIG4, CFP, DAG1, B3GALNT1, TTR, FGG, CASP14, B4GALT1, SERPINB8, ZG16B, FTL, GFAP, CLU, C1QC, S100A7, C6orf58, MDGA2, JUP, C4BPA, C1QB, AMY1B, GSDMA, PIGR, OAF, ANXA4
Column: 12014_2024_9515_MOESM1_ESM.pdf-9-Gene_Name

Genes (41): LORICRIN, PRKCSH, STC2, FAM20B, LAMC1, GPX3, CHAD, C1QTNF5, DKK3, TGM3, S100A14, LCAT, TIMP1, SERPINB7, COL1A1, PTPRF, HAL, S100A8, ANXA2, SPOCK2, CHI3L1, SERPINB4, POF1B, IFI30, CST4, FABP5, PROS1, SBSPON, LAMA2, GNGT1, NID2, AHNAK, PKP1, SKP1, DCD, DSG1, FGA, DSP, KLK7, SPRR1B, MMRN1
Column: 12014_2024_9515_MOESM1_ESM.pdf-13-BLMH

Genes (43): CCL14, PM20D1, ENO3, MFAP4, B3GAT1, CDH6, CD59, TXN, ANGPTL7, RBP4, HYOU1, VCL, B3GNT2, FGL2, NME1, COL6A1, COL1A2, MB, COL18A1, JCHAIN, NFASC, LDLR, SPRR2D, CTSV, SERPINB12, AKR1B1, CST3, HAPLN1, MASP1, CDON, CD109, SFRP1, UGP2, OLFML3, HBA2, ALDH3A1, LRP11, OLFM2, YOD1, CFHR1, ITGBL1, CTSF, LDHB
Column: 12014_2024_9515_MOESM1_ESM.pdf-14-RPLP0

Genes (45): CPA4, B2M, ANXA1, AMIGO2, A2ML1, ACTN1, SERPINB6, MMP2, RBP3, MEGF9, CLUL1, KREMEN1, TXNDC5, PGD, NPM1, FN1, SEZ6, IL6ST, TNXB, COL4A2, DTD1, SDF4, OMG, ANXA3, GSN, CALM1, AOC3, ITIH1, CRYGD, CFH, ANPEP, MYH7, S100A11, RPS27A, CSTB, PPL, ATP6AP2, CHI3L2, HSPA13, BASP1, CSTA, APOE, RTN4RL1, RTN4R, HP
Column: 12014_2024_9515_MOESM1_ESM.pdf-15-GGCT

Genes (27): ERAP1, TMEM132A, A2M, MXRA7, SPRR3, VEGFA, AXL, LTF, EFEMP1, CA1, LSAMP, LGALS7B, PLA2G15, MYH14, FTH1, CDH2, LRTM1, GDF11, PGK1, COLEC12, VIM, CTSG, MAN2A1, APOH, SH3BGRL, PLEC, LINGO1
Column: 12014_2024_9515_MOESM1_ESM.pdf-16-HNRNPA1

Paper: PMC11603643
